Paper: PMC7458420
Source: Rummagene, which extracts columns of genes from supplementary tables. Genes are given as human symbols even where the study used another organism, and not in the table's order.

Column: es0c02259.nxml--global_model_ex_em
Genes (5): C2, C3, C4A, C5, C6
